Gene lists read by software from the paper's tables and supplementary files (Rummagene). Names were converted to human gene symbols, whatever the organism studied; row order is not kept.

Genes (53): ABCB4, ABCC2, ABL1, ABL2, ACTA1, ACTB, ADH1B, AIP, AKT1, AKT2, AKT3, ALDH2, ALK, AP3B1, APC, AR, ARHGAP26, ARID1A, ARID1B, ARID2, ARID5B, ASXL1, ATM, ATR, ATRX, AURKA, AURKB, AXIN1, AXL, B2M, BAP1, BARD1, CD83, CDA, CDC73, CDH1, CDK10, CDK12, CDK4, CDK6, CDK8, CDKN1B, CDKN1C, CDKN2A, CDKN2B, CDKN2C, CEBPA, CEP57, CHD8, CHEK1, CHEK2, CIITA, CKS1B
Column: CAM4-12-21188-s001.docx-2-ABCB1
Caption: characteristics of patients who received HD‐MTX and those who did not were similar (Table **S1**)  Table S1  Click here for additional data file

Genes (53): CRLF2, CSF1R, CSF3R, CTCF, CTLA4, CTNNB1, CUX1, CXCR4, CYLD, CYP19A1, CYP2A13, CYP2A6, ETV4, ETV6, EWSR1, EZH2, FANCA, FANCC, FANCD2, FANCE, FANCF, FANCG, FANCL, FAS, FAT1, FBXO11, FBXW7, FGFR1, FGFR2, FGFR3, FGFR4, FH, FIP1L1, FLCN, FLT1, FLT3, FLT4, FOXO1, FOXO3, GADD45B, GATA1, GATA2, GATA3, GNA11, GNA13, GNAQ, KIT, KLHL6, KLLN, KMT2B, KMT2C, KMT2D, KRAS
Column: CAM4-12-21188-s001.docx-2-CREBBP
Caption: characteristics of patients who received HD‐MTX and those who did not were similar (Table **S1**)  Table S1  Click here for additional data file

Genes (54): LEF1, LMO1, LMO2, LYN, LYST, MAF, MAFB, MALT1, MAP2K1, MAP2K2, MAP2K4, MAP3K1, MAP3K14, MCL1, MDM2, MDM4, MED12, MEF2B, MEN1, MET, MGMT, MITF, MLH1, MLH3, MPL, PDCD1, PDCD1LG2, PDE11A, PDGFRA, PDGFRB, PDK1, PGR, PHF6, PHOX2B, PIK3CA, PIK3CD, PIK3R1, PIK3R2, PIM1, PLCG2, PML, PMS1, PMS2, POLE, POT1, PPP2R1A, PRDM1, PRF1, PRKAR1A, PTCH1, PTEN, PTPN11, PTPN13, PTPN2
Column: CAM4-12-21188-s001.docx-2-LAMP1
Caption: characteristics of patients who received HD‐MTX and those who did not were similar (Table **S1**)  Table S1  Click here for additional data file

Genes (54): BCL10, BCL11B, BCL2, BCL2L1, BCL2L11, BCL2L2, BCL6, BCL7A, BCOR, BCORL1, BCR, BIRC3, BLM, BMPR1A, BRAF, BRCA1, PTPRD, PTPRO, RAB27A, RAC3, SMO, SOCS1, SOX1, SOX14, SOX2, SOX21, SPEN, SPOP, SRC, SRSF2, STAG2, STAT3, STAT5A, STAT5B, STAT6, STIL, STK11, STMN1, STX11, STXBP2, SUFU, SUZ12, SYK, TAL1, TBL1XR1, TCF3, TCL1A, TEK, TEKT4, TERT, TET2, TGFBR2, TLE1, TLE4
Column: CAM4-12-21188-s001.docx-2-PTPN6
Caption: characteristics of patients who received HD‐MTX and those who did not were similar (Table **S1**)  Table S1  Click here for additional data file

Genes (54): BRD4, BRIP1, BTG2, BTK, BTLA, BUB1B, CALR, CARD11, CBFB, CBL, CBLB, CCND1, CCND2, CCND3, CCNE1, CCT6B, CD22, CD274, CD28, CD58, CYP2A7, CYP2B6, CYP2C19, CYP2C9, CYP2D6, CYP3A4, CYP3A5, DAXX, DDR2, DDX3X, DHFR, DICER1, DNM2, DNMT3A, DNMT3B, DOT1L, DPYD, DTX1, DUSP2, EBF1, ECSIT, ECT2L, EED, EGFR, EGR1, EP300, EPCAM, EPHA2, EPHA3, ERBB2, ERBB3, ERBB4, ERCC1, ERCC2
Column: CAM4-12-21188-s001.docx-2-BRCA2
Caption: characteristics of patients who received HD‐MTX and those who did not were similar (Table **S1**)  Table S1  Click here for additional data file

Genes (53): ERCC4, ERCC5, GNAS, GRIN2A, GSTM1, GSTM4, GSTM5, GSTP1, GSTT1, HBA1, HBA2, HBB, HDAC1, HDAC2, HDAC4, HDAC7, HGF, HNF1A, HNF1B, HRAS, ID3, IDH1, IDH2, IGF1R, IKBKE, IKZF1, IKZF2, IKZF3, IL7R, INPP4B, INPP5D, IRF1, IRF4, IRF8, JAK1, JAK2, JAK3, JARID2, JUN, MRE11, MSH2, MSH3, MSH6, MTHFR, MTOR, MUTYH, MYC, MYCN, MYD88, MYH11, NAT1, NBN, NCSTN
Column: CAM4-12-21188-s001.docx-2-ERCC3
Caption: characteristics of patients who received HD‐MTX and those who did not were similar (Table **S1**)  Table S1  Click here for additional data file

Genes (51): NF2, NFKB1, NFKB2, NFKBIA, NFKBIE, NKX2-1, NKX2-2, NKX2-4, NOTCH1, NOTCH2, NPM1, NQO1, NRAS, NSD1, NT5C2, NTRK1, NTRK3, NUP98, P2RY8, PAG1, PAK3, RAD21, RAD50, RAD51, RAF1, RARA, RASGEF1A, RB1, RECQL4, RELN, RET, RHOA, RICTOR, RNF43, ROS1, RPTOR, RRM1, RUNX1, RUNX1T1, SBDS, SDC4, SDHA, SDHB, SDHC, SDHD, SERP2, SETBP1, SETD2, SF3B1, SGK1, SH2D1A
Column: CAM4-12-21188-s001.docx-2-NF1
Caption: characteristics of patients who received HD‐MTX and those who did not were similar (Table **S1**)  Table S1  Click here for additional data file

Genes (54): CD70, CD74, CD79A, CD79B, ERG, ESR1, ETS1, ETV1, KDM2B, KDM5A, KDM6A, KDR, NSD2, PALB2, PAX5, SMAD2, SMAD4, SMAD7, TMPRSS2, TNFAIP3, TNFRSF11A, TNFRSF14, TNFRSF17, TNFRSF19, TOP1, TOP2A, TP53, TP63, TP73, TPMT, TRAF2, TRAF3, TRAF5, TSC1, TSC2, TSHR, TTF1, TUBB2A, TUBB2B, TUBB3, TYMS, U2AF1, UGT1A1, UNC13D, VEGFA, VHL, WT1, XIAP, XPC, XPO1, XRCC1, YAP1, ZAP70, ZRSR2
Column: CAM4-12-21188-s001.docx-2-SLC34A2
Caption: characteristics of patients who received HD‐MTX and those who did not were similar (Table **S1**)  Table S1  Click here for additional data file

Genes (5): PC, SMARCA4, SMARCB1, SMC1A, SMC3
Column: CAM4-12-21188-s001.docx-2-PBRM1
Caption: characteristics of patients who received HD‐MTX and those who did not were similar (Table **S1**)  Table S1  Click here for additional data file

Paper: PMC10726850
